Gene lists read by software from the paper's tables and supplementary files (Rummagene). Names were converted to human gene symbols, whatever the organism studied; row order is not kept.

Genes (9): SMAD4 BIRC5 MMP2 VIM VEGFA CCND1 MMP9 SMAD3 ABCB1
Column: 13046_2023_2866_MOESM2_ESM.docx-0-Gene_ID
Caption: III Reverse Transcriptase (Invitrogen) according to each manufacturer’s protocol. The primer sets for cyclin D**1**  Additional file 2: Supplementary Table S1. Sequences of primers used in RT-qPCR analysis. Supplementary Table S2. IC50 values of c-MET and EGFR inhibitors in TNBC cell lines. Supplementary Table S3. Prediction of protein-ligand binding affinity. Supplementary Table S4. Prediction of c-MET(6SD9)-ligand binding affinity. Supplementary Table S5. Prediction of EGFR(5CAP)-ligand binding affinity

Paper: PMC10625208
